Gene lists read by software from the paper's tables and supplementary files (Rummagene). Names were converted to human gene symbols, whatever the organism studied; row order is not kept.

Genes (9): NPHS1 MYH9 TRPC6 NPHS2 ACTN4 CD2AP PLCE1 WT1 LMX1B
Column: v1.xml-Table_I-Gene

Paper: PMC2910191
